Paper: PMC8627061
Gene lists read by software from the paper's tables and supplementary files (Rummagene). Names were converted to human gene symbols, whatever the organism studied; row order is not kept.

Column: 13100_2021_Article_256.nxml--Gene
Caption: We detected de novo intronic L**1**  Select de novo insertions in ASD and high pLI genes in affected individualsCSDE1KBTBD6APPBP2SYT1OTUD7ATOX3JAZF1SRGAP3HCN1DAB1DPYDNOTCH2DPP10GRAMD1BACACA
Genes (15): SRGAP3, DAB1, DPYD, CSDE1, OTUD7A, GRAMD1B, APPBP2, ACACA, JAZF1, TOX3, SYT1, NOTCH2, DPP10, HCN1, KBTBD6

Column: 13100_2021_256_MOESM2_ESM.xlsx-SSC_All_ManuallyInspected_PASS-Unnamed_8
Caption: We identified 158 de novo TEIs from all children (Additional file **2**)  Additional file 2: Table S2: De novo insertions in ASD and controls
Genes (67): TCN1, TOX3, SSBP3, DCLK2, DPYD, RIMS1, GCNT1, ATXN1, RORB, TPTE2, ANXA10, RBP2, NBAS, EPHA7, TCF25, APPBP2, RECK, BLOC1S5, TMEM132D, SUPT3H, NOTCH2, C5, RPH3A, PLAAT1, SYT1, ACACA, KBTBD6, BMP3, NKAIN3, PRELID2, IRAG2, JAZF1, DAB1, PLBD1, SHISA9, KBTBD12, OTUD7A, CAGE1, CSMD1, APCDD1L, FRMD4B, HCN1, PARN, DPP10, ITGA9, MAU2, SRGAP3, TJP3, CRY1, STK4, MAP4K3, ATR, PLCB1, STK17B, EYS, CSDE1, SHB, TBC1D12, CCDC60, THADA, GRAMD1B, ITPR3, SLC10A7, NUP210L, EPS15, LPP, SF3A1
